Gene lists read by software from the paper's tables and supplementary files (Rummagene). Names were converted to human gene symbols, whatever the organism studied; row order is not kept.

Genes (8): ATF4 ATF6 DDIT3 EIF2AK3 ERN1 GAPDH HSPA5 XBP1
Column: ijms-25-07739.nxml-Table_3-Primer

Paper: PMC11276749
